Paper: PMC10567557
Source: Rummagene, which extracts columns of genes from supplementary tables. Genes are given as human symbols even where the study used another organism, and not in the table's order.

Column: 41587_2023_1678_MOESM3_ESM.xlsx-ST6_pegRNAs-target
Caption: MMLV reverse transcriptase and the puromycin resistance gene was ordered from IDT (Supplementary Table **5**)  Supplementary Table 5: Gene fragments. Supplementary Table 6: pegRNA used in this study
Genes (9): ACTB, CLYBL, EMX1, EPHA8, FANCF, LMNB1, NOLC1, RNF2, TP53

Column: 41587_2023_1678_MOESM5_ESM.tsv--target
Caption: Editing results for different insertion sequences in the pooled prime insertion screens
Genes (9): ACTB, CLYBL, EMX1, EPHA8, FANCF, LMNB1, NOLC1, RING1, TP53
